Gene lists read by software from the paper's tables and supplementary files (Rummagene). Names were converted to human gene symbols, whatever the organism studied; row order is not kept.

Genes (1797): AAK1 ABCA1 ABHD14B ABHD2 ABHD5 ABI1 ABI3 ABLIM1 ABRACL ABTB1 ACAP1 ACAP2 ACOT9 ACOX1 ACSL1 ACSL4 ACTB ACTN1 ACTR2 ACTR3 ADA2 ADAM10 ADAM17 ADAM19 ADAM23 ADAP1 ADAP2 ADCY7 ADGRE2 ADGRE5 ADM ADPGK ADRB2 AFF4 AFTPH AGFG1 AGO4 AGTPBP1 AGTRAP AHCYL1 AIF1 AKAP13 AKIRIN2 ALDH2 ALDH3B1 ALOX5 ALPK1 AMPD2 ANAPC16 ANK3 ANKRD44 ANP32A ANP32B ANP32E ANPEP ANXA1 ANXA2R ANXA4 ANXA5 AOAH AP1S2 AP2A1 AP2S1 AP3M2 AP5B1 APAF1 APC APEX1 APLP2 APOBEC3A APOBR APRT AQP3 AQP9 ARAP1 ARHGAP15 ARHGAP26 ARHGAP27 ARHGAP30 ARHGAP4 ARHGAP9 ARHGEF2 ARHGEF40 ARID3A ARL14EP ARL4A ARL4C ARL5B ARL6IP5 ARL8B ARPC1B ARPC2 ARPC3 ARPC4 ARPC5 ARRB1 ARRB2 ARRDC2 ASAH1 ASAP1 ASGR1 ASPH ATF3 ATF4 ATF6 ATF7IP2 ATG16L2 ATG2A ATG3 ATG7 ATIC ATOSB ATP11A ATP13A3 ATP1B3 ATP2B1 ATP5F1D ATP5MC2 ATP5MG ATP5MK ATP5PD ATP6AP1 ATP6V0A1 ATP6V0B ATP6V0C ATP6V0D1 ATP6V0E2 ATP6V1A ATP6V1B2 ATP6V1G1 ATP8B2 ATXN7L3B AUTS2 AVL9 AZI2 AZIN1 B4GALT5 BACH1 BAG6 BASP1 BAZ1A BAZ2A BAZ2B BBLN BCL11A BCL11B BCL2 BCL2A1 BCL6 BEST1 BEX2 BICD2 BID BIN1 BIRC2 BIRC3 BLOC1S1 BLOC1S4 BLOC1S6 BLTP3B BLVRA BLVRB BMI1 BMP2K BNIP2 BNIP3L BOD1L1 BOLA3 BRD4 BRD9 BRI3 BRWD3 BST1 BST2 BTF3 BTG1 BTG2 BTK C11orf21 C12orf57 C16orf54 C19orf38 C19orf53 C1QBP C1orf162 C1orf21 C21orf91 C3AR1 C5AR1 C9orf72 C9orf78 CA5B CACUL1 CALHM6 CALM1 CALM2 CALML4 CAMK1 CAMK1D CAMK4 CAMKK2 CAMLG CAMTA1 CAP1 CAPNS1 CAPZA2 CARD16 CASK CASP1 CASP4 CAT CBFA2T3 CBLL1 CCDC107 CCDC167 CCDC66 CCDC69 CCDC85B CCDC88A CCDC88B CCL3 CCL3L1 CCL4 CCL4L2 CCL5 CCND2 CCNG2 CCNL1 CCPG1 CCR1 CCR6 CCR7 CCRL2 CCSER2 CCT3 CCT4 CD14 CD163 CD2 CD27 CD28 CD300A CD300E CD300LF CD302 CD33 CD36 CD3D CD3E CD3G CD40LG CD47 CD5 CD52 CD55 CD58 CD6 CD63 CD68 CD69 CD7 CD74 CD79B CD83 CD86 CD8A CD8B CD93 CD96 CDA CDC14A CDC42EP2 CDC42EP3 CDC42SE2 CDK19 CDK6 CDKN1A CDKN1B CDKN1C CEBPA CEBPB CEBPD CEBPZ CELF1 CEP170 CEP63 CERS6 CERT1 CFAP36 CFAP97 CFD CFH CFLAR CFP CHCHD2 CHD9 CHMP1B CHMP4B CHP1 CHST15 CHST2 CIB1 CIITA CIMAP1B CIRBP CIRSR CISH CKAP4 CLDND1 CLEC12A CLEC2D CLEC4A CLEC4E CLEC7A CLIC4 CLIP1 CLK4 CLN8 CLNS1A CLTA CLTC CMIP CMPK1 CMPK2 CNPY2 CNPY3 COLGALT1 COMMD6 COMT COP1 CORO1B CORO1C COTL1 COX14 COX6C COX7A2 COX7A2L COX7C COXFA4 COXFA4L3 CPD CPEB2 CPEB4 CPPED1 CPQ CPVL CR1 CRBN CREB5 CREBBP CREG1 CRIP1 CRK CRTAP CSF1R CSF2RA CSF2RB CSF3R CSGALNACT2 CSK CSNK1A1 CSRNP1 CST3 CST7 CSTA CTBP2 CTBS CTNNA1 CTNNB1 CTSB CTSC CTSD CTSS CTSW CTSZ CUTA CUX1 CX3CR1 CXCL16 CXCL2 CXCL3 CXCL8 CXCR2 CXCR3 CXCR4 CXXC5 CYB5D1 CYB5R4 CYBA CYBB CYP1B1 CYRIA CYRIB CYSLTR1 CYTH4 DAD1 DAPK1 DAPP1 DAZAP2 DBNL DCAF11 DDAH2 DDT DDX17 DDX18 DDX24 DDX60L DENND10 DENND3 DENND5A DGKA DGKD DICER1 DIP2B DMXL2 DNAAF1 DNAJB9 DNAJC19 DNAJC5 DOCK11 DOCK2 DOCK5 DOCK8 DOK3 DOT1L DPEP2 DPP4 DPYD DPYSL2 DRAM1 DSE DSTN DUSP1 DUSP16 DUSP2 DUSP22 DUSP6 DYNLT3 DYRK1A DYSF E2F3 EAF1 EDF1 EEF1A1 EEF1B2 EEF1D EEF1G EEF2 EEIG1 EEPD1 EFHD2 EGR1 EGR3 EHBP1L1 EHD1 EID1 EIF3D EIF3E EIF3F EIF3G EIF3H EIF3I EIF3K EIF4A2 EIF5A ELF2 ELK3 ELL EMILIN2 EML4 ENTPD1 EP300 EPB41L3 EPN1 ERBIN EREG ERGIC1 ERH ERICH1 ERN1 ERP29 ETF1 ETS1 ETS2 ETV6 EVI2A EVI2B EVI5 EVL EWSR1 EZR F5 FAM107B FAM110A FAM120A FAM162A FAM53C FAM8A1 FAM91A1 FAR1 FAU FBLN5 FBXL5 FBXL8 FBXW7 FCER1G FCGR1A FCGR2A FCGR3A FCGR3B FCGRT FCHO2 FCN1 FES FFAR2 FGD2 FGD4 FGFBP2 FGL2 FGR FHL3 FKBP11 FKBP15 FKBP1A FLI1 FLII FLNA FLOT1 FLOT2 FLT3LG FMN1 FMNL1 FMR1 FNDC3B FNIP1 FNIP2 FOLR3 FOS FOSB FOSL2 FOXO3 FPR1 FPR2 FRAT2 FTH1 FTL FXYD5 FYB1 G0S2 G3BP2 G6PD GAA GAB2 GABARAP GABARAPL1 GADD45B GADD45GIP1 GAK GALNT1 GAPT GAS7 GASK1B GATA3 GBP1 GBP2 GBP3 GCA GCH1 GCSAM GDI2 GGA1 GIMAP1 GIMAP4 GIMAP5 GIMAP7 GK GLIPR2 GLRX GLT1D1 GLUL GMIP GNAI2 GNAQ GNB1 GNB2 GNB4 GNG10 GNG5 GNLY GNPTAB GNS GOLM2 GPBAR1 GPCPD1 GPR132 GPR171 GPR183 GPR84 GPRIN3 GRB2 GRINA GRIPAP1 GRK2 GRK3 GRN GSAP GSN GSPT1 GSTK1 GSTO1 GSTP1 GTF2B GTF2I GTF3A GTPBP1 GZMA GZMB GZMH H1-3 H3-3A H3-3B H4C3 HAVCR2 HCAR2 HCAR3 HCK HCLS1 HDAC9 HDLBP HES1 HES4 HEXB HHEX HIF1A HINT1 HIPK3 HIVEP1 HK3 HLA-B HLA-C HLA-DMA HLA-DMB HLA-DPA1 HLA-DPB1 HLA-DQA1 HLA-DQA2 HLA-DQB1 HLA-DRA HLA-DRB1 HLA-DRB5 HMGCS1 HMGN1 HMOX1 HMOX2 HNMT HNRNPA1 HNRNPA1L3 HNRNPA2B1 HNRNPDL HNRNPF HNRNPUL1 HOOK3 HRH2 HSBP1 HSD17B11 HSH2D HSP90AA1 HSP90AB1 HSPA1A HSPA1B HSPA5 HSPA6 HSPA8 HVCN1 HYCC2 ICAM1 ICOS ID2 IDS IER2 IER3 IFI16 IFI30 IFI35 IFI44L IFIH1 IFIT1 IFIT2 IFIT3 IFITM2 IFITM3 IFNAR1 IFNGR1 IFNGR2 IFRD1 IGF2R IGFBP7 IGSF6 IL10RB IL13RA1 IL17RA IL18 IL1A IL1B IL1RN IL27RA IL2RG IL32 IL4I1 IL6R IL7R ILF2 IMP3 IMPDH1 INPP4B INPP5D INSIG1 IPMK IQGAP1 IQSEC1 IRAG2 IRAK3 IRF7 IRF8 ISCU ISG20 ITCH ITGA5 ITGAL ITGAM ITGAX ITGB1 ITGB2 ITGB7 ITK ITM2A ITPK1 ITPRID2 ITPRIP ITPRIPL2 ITSN2 JAK2 JAML JARID2 JDP2 JMJD1C JMJD6 JUNB JUP KCNE3 KCNJ2 KCTD12 KDM1B KDM4B KDM6B KDM7A KDSR KIAA0232 KIAA0319L KIAA0513 KIAA0930 KIDINS220 KIF13A KIF1B KIF2A KIF5C KLF10 KLF2 KLF4 KLF7 KLHL18 KLHL24 KLRB1 KLRD1 KLRG1 KLRK1 KMT2A KMT2C KPNB1 KRR1 KRT10 KRTCAP2 KYNU LACTB LAIR1 LAMP1 LAMP2 LAMTOR4 LAP3 LAPTM4A LAPTM5 LASP1 LAT LAT2 LBR LCK LCOR LCP1 LCP2 LDHA LDHB LDLR LEF1 LENG8 LEPROTL1 LFNG LGALS1 LGALS2 LGALS9 LILRA1 LILRA2 LILRA5 LILRA6 LILRB1 LILRB2 LILRB3 LILRB4 LIME1 LIMK2 LITAF LMAN1 LMNA LMNB1 LMO2 LONRF1 LPCAT1 LPCAT2 LPIN2 LRP1 LRRC25 LRRFIP1 LRRFIP2 LRRK2 LSP1 LST1 LTA4H LTB LTBR LY86 LY96 LYAR LYL1 LYN LYST LYZ MACROH2A1 MAF MAFB MAFF MAFG MAL MAN2B1 MANBA MAP2K3 MAP3K11 MAP3K2 MAP3K20 MAP3K3 MAP3K4 MAP3K5 MAP3K8 MAP4K4 MAPK1 MAPK14 MAPK6 MAPKAPK2 MARCKS MARCKSL1 MARF1 MARK2 MARK3 MAST3 MBD2 MBD6 MBNL1 MBOAT7 MCL1 MCOLN1 MCTP1 MCTP2 MCUB MDFIC MDH1 MDM2 ME2 MEAF6 MED10 MED13 MED13L MEF2A MEF2C MEFV MEGF9 MESD METRNL METTL5 MFSD1 MGAT1 MGAT4A MGAT5 MGST1 MGST3 MIA2 MICOS10 MICOS13 MIDN MIF MIS18BP1 MLLT6 MNDA MOB1A MOB3A MPC2 MPEG1 MPHOSPH10 MPP1 MPRIP MPZL3 MRPL14 MRPL3 MRPL34 MRPL41 MRPL57 MRPS21 MRPS33 MS4A4A MS4A6A MS4A7 MSN MSRB1 MT-CO1 MT-CO2 MT-ND1 MT-ND2 MT-ND6 MT2A MTF1 MTFP1 MTLN MTMR3 MTMR6 MTPN MTSS1 MVP MX1 MX2 MXD1 MXI1 MYD88 MYL12A MYL12B MYL6 MYO15B MYO1F MYO1G MYO9B MYOF MZT2A MZT2B NABP1 NACA NACC2 NADK NAGA NAGK NAIP NAMPT NAPA NBDY NBEAL2 NBN NBPF14 NBPF19 NCF1 NCF2 NCKAP1L NCOA1 NCOA2 NCOA3 NCOA4 NCOA7 NCOR2 NDUFA12 NDUFA5 NDUFB11 NDUFB4 NDUFB8 NDUFS5 NDUFV2 NEDD9 NEU1 NFAM1 NFAT5 NFE2 NFE2L2 NFIL3 NFKB2 NFKBIA NFKBID NFKBIE NFKBIZ NFYC NGRN NHP2 NIN NINJ1 NIPBL NKG7 NLRP1 NLRP3 NME2 NME3 NMI NMRK1 NMT2 NOL7 NOP10 NOP53 NOP58 NOSIP NOTCH1 NOTCH2 NPC2 NPDC1 NPL NPM1 NPTN NQO2 NR4A1 NR4A2 NR4A3 NRGN NSA2 NSD3 NSFL1C NSG1 NSMAF NT5C2 NUCLEOLIN NUDT16 NUMB NUP214 NUP58 NXF1 NXT1 OAS1 OAS2 OAS3 OASL OAZ1 OAZ2 OCIAD2 ODF2L OFD1 OGA OGFR OGFRL1 OLR1 OPTN ORAI1 ORMDL1 OS9 OSBPL11 OSBPL2 OSCAR OSM OST4 OSTC OTUD1 OXNAD1 OXSR1 P2RX1 P2RX7 P2RY10 P2RY13 PA2G4 PACSIN2 PAG1 PAK1 PARP14 PARP4 PARVG PATJ PATL1 PAXX PBX2 PBXIP1 PCF11 PCSK1N PDCD2 PDCD4 PDCD5 PDCD6IP PDE4D PDIA6 PDLIM5 PDLIM7 PDXK PEBP1 PECAM1 PELI1 PELI2 PERP PFDN1 PFKFB3 PGD PHACTR1 PHB2 PHC2 PHF1 PHF20L1 PHF21A PHIP PHLDA2 PIAS1 PICALM PIK3AP1 PIK3CG PIK3IP1 PIK3R5 PILRA PIM1 PIM3 PIP4P2 PITPNA PKN1 PKN2 PLAAT4 PLAC8 PLAGL2 PLAUR PLBD1 PLCB2 PLCG2 PLEK PLEKHB2 PLEKHF2 PLEKHO1 PLEKHO2 PLIN2 PLIN3 PLP2 PLSCR1 PLSCR3 PLXDC2 PLXNB2 PLXNC1 PMAIP1 PNPLA8 PNRC1 POLE3 POLR1D POLR2A POLR2I POLR2K POU2F2 PPA1 PPCDC PPDPF PPIA PPIB PPIF PPIL4 PPIP5K2 PPM1F PPM1K PPP1R10 PPP1R14B PPP1R15A PPP1R15B PPP1R18 PPP1R2 PPP3R1 PPP4R1 PPT1 PRAM1 PRCP PRDX2 PRELID1 PREX1 PRF1 PRKACA PRKAG2 PRKAR1A PRKCA PRKCB PRKCD PRKCQ PRMT2IP PROK2 PRR13 PSAP PSEN1 PSIP1 PSMA4 PSMC5 PSME1 PSME4 PSTPIP2 PTAFR PTBP3 PTEN PTGER2 PTGES3 PTGIR PTGS2 PTK2B PTMA PTP4A2 PTPN12 PTPN13 PTPN18 PTPN4 PTPN6 PTPRC PTPRE PTPRJ PTTG1IP PTX3 PURA PURB PXN PYCARD PYGL PYURF QKI QPCT QSOX1 R3HDM4 RAB10 RAB11FIP1 RAB1A RAB1B RAB21 RAB24 RAB27A RAB31 RAB32 RAB37 RAB3D RAB5C RAB5IF RAB7A RABGAP1L RABGEF1 RAC1 RACK1 RAF1 RALB RALGAPA2 RALGPS2 RAN RANBP1 RAP1B RAP1GAP2 RAP2C RAPGEF2 RARA RASGEF1B RASGRP1 RASGRP4 RASSF2 RASSF4 RASSF5 RB1 RBIS RBM47 RBM5 RBP7 RBPJ RC3H1 RCAN3 RCOR1 REL RELT REX1BD REXO2 RGCC RGL2 RGS16 RGS18 RGS2 RHBDF2 RHOA RHOB RHOF RHOG RHOH RHOQ RHOT1 RICTOR RIGI RILPL2 RIN2 RIN3 RIOK3 RIPK2 RIPOR2 RNASE2 RNASE6 RNASEK RNF13 RNF130 RNF141 RNF144B RNF149 RNF169 RNF19B RNF213 RNF24 RNPEP ROCK1 RORA RP2 RPL10 RPL10A RPL11 RPL12 RPL13 RPL13A RPL14 RPL15 RPL17 RPL18 RPL18A RPL19 RPL21 RPL22 RPL22L1 RPL23A RPL24 RPL26 RPL27 RPL27A RPL28 RPL29 RPL3 RPL30 RPL31 RPL32 RPL34 RPL35 RPL35A RPL36 RPL36A RPL36AL RPL37 RPL37A RPL38 RPL39 RPL4 RPL41 RPL5 RPL6 RPL7 RPL7A RPL8 RPL9 RPLP0 RPLP1 RPLP2 RPN1 RPP38 RPS10 RPS12 RPS13 RPS14 RPS15 RPS15A RPS16 RPS18 RPS19 RPS2 RPS21 RPS23 RPS24 RPS25 RPS26 RPS27 RPS27A RPS28 RPS29 RPS3 RPS3A RPS4X RPS5 RPS6 RPS6KA1 RPS7 RPS8 RPS9 RPSA RRAGC RRAS RRBP1 RRP12 RSAD2 RSL1D1 RSL24D1 RTN3 RTN4 RTRAF RUNX3 RWDD1 RXRA RYBP S100A12 S100A6 S100A8 S100A9 S1PR1 SAMD4B SAMD9L SAMHD1 SAP30BP SARAF SASH3 SAT1 SATB1 SBDS SBF2 SBNO2 SCARB2 SCIMP SCLT1 SCO2 SCPEP1 SDCBP SEC11A SEC14L1 SEC22B SEC61B SEC61G SECTM1 SELENOK SELENOM SELENOW SELL SELPLG SEMA4A SEPTIN1 SEPTIN6 SERBP1 SERINC1 SERINC5 SERPINA1 SERPINB1 SERPINB6 SERPINB9 SERTAD2 SESN1 SESTD1 SETX SFMBT1 SFT2D1 SGK1 SH2B3 SH2D1A SH2D2A SH2D3C SH3BGRL SH3BP2 SH3GLB1 SH3YL1 SHKBP1 SHOC2 SHTN1 SIDT2 SIGLEC1 SIGLEC10 SIGLEC14 SIPA1 SIPA1L1 SIRPA SIRPB1 SIT1 SKAP1 SKAP2 SKIL SKP1 SLA SLAMF1 SLAMF7 SLC11A1 SLC12A6 SLC12A9 SLC15A3 SLC15A4 SLC16A3 SLC16A6 SLC20A1 SLC24A4 SLC25A37 SLC27A3 SLC2A6 SLC31A2 SLC38A1 SLC40A1 SLC43A2 SLC43A3 SLC6A6 SLC7A6 SLC7A7 SLC8A1 SLFN5 SMAD7 SMAP1 SMAP2 SMCHD1 SMCO4 SMDT1 SNAI1 SNAP23 SNN SNRPD2 SNRPF SNRPG SNRPN SNU13 SNX10 SNX18 SNX2 SNX27 SOCS1 SOCS2 SOCS3 SOD1 SOD2 SORL1 SORT1 SOS2 SOX4 SP110 SPAG9 SPCS1 SPCS2 SPECC1 SPG11 SPI1 SPOCK2 SPON2 SPOPL SPTAN1 SPTLC2 SRGAP2 SRGN SRSF7 SRSF8 SS18L2 SSB SSBP1 SSH2 SSR2 SSR3 SSR4 ST3GAL5 ST8SIA4 STAB1 STAT2 STAT4 STAT5A STAT6 STEAP4 STK10 STK17A STK38L STK40 STMN3 STMP1 STN1 STOM STX11 STX3 STX7 STXBP2 SUB1 SULF2 SULT1A1 SUMO2 SUPT3H SUPT6H SUSD3 SUSD6 SVIP SWAP70 SYK SYNE1 SYNE2 SYNGR2 SYNRG SYTL1 SYTL2 TALDO1 TAOK1 TAOK3 TAPBP TASL TBC1D1 TBC1D9 TBCA TBCC TBK1 TBL1X TBXAS1 TC2N TCEA1 TCF4 TCF7 TCF7L2 TCIRG1 TECR TENT5A TENT5C TESC TESPA1 TET2 TET3 TFEB TFEC TGFBI TGFBR2 TGOLN2 THAP7 THEM4 THEMIS THEMIS2 THOC3 TIMP1 TIMP2 TJP2 TKT TLE3 TLE5 TLN1 TLR1 TLR2 TLR4 TLR6 TLR8 TMA7 TMED10 TMEM127 TMEM14C TMEM154 TMEM156 TMEM165 TMEM170B TMEM176B TMEM238 TMEM243 TMEM258 TMEM263 TMEM273 TMEM33 TMEM35B TMEM88 TMT1A TNF TNFAIP2 TNFAIP6 TNFRSF18 TNFRSF1A TNFRSF1B TNFRSF25 TNFRSF4 TNFSF10 TNFSF13 TNFSF13B TNIK TNRC18 TOB1 TOM1 TOMM20 TOMM22 TOMM5 TOMM7 TP53INP2 TPD52L2 TPM3 TPP1 TPST2 TPT1 TRABD2A TRADD TRAM1 TRAPPC5 TRAPPC6A TRAT1 TREM1 TRIB1 TRIM25 TRIM38 TRIM56 TRIM8 TRIOBP TRIP12 TRMT10C TRMT112 TSC22D2 TSC22D3 TSEN34 TSPAN18 TSPO TSPYL1 TSTD1 TTC39C TTYH3 TUG1 TUT4 TUT7 TXN TYK2 TYMP TYROBP UBA1 UBA52 UBC UBE2D1 UBE2D2 UBE2D3 UBE2J1 UBE2R2 UBE2V1 UBE2W UBE2Z UBN1 UBXN1 UFC1 ULK1 UNC13D UNC93B1 UPP1 UQCRB URI1 USP10 USP15 USP32 USP8 UTRN UXT VAMP3 VASP VAV3 VCAN VEGFA VMP1 VNN2 VPS8 VSIR WAC WARS1 WAS WASHC4 WDFY3 WDR1 WDR11 WDR26 WHAMM WIPF1 WSB1 WTAP WWP2 XPO6 YBX3 YTHDF3 YWHAH YWHAQ ZBTB24 ZBTB43 ZBTB7A ZC3H12A ZC3H12D ZCCHC2 ZDHHC20 ZDHHC7 ZEB2 ZFAND5 ZFC3H1 ZFHX3 ZFP36 ZFP36L1 ZFP36L2 ZFYVE16 ZMIZ1 ZNF106 ZNF207 ZNF217 ZNF267 ZNF316 ZNF385A ZNF467 ZNF516 ZNF518A ZNF831 ZNFX1 ZSWIM6 ZYX
Column: pnas.2221007120.sd02.xlsx-Th1Th17-gene
Caption: Dataset S02 (XLSX)  Click here for additional data file

Genes (1925): AAK1 ABCA1 ABCA7 ABHD14B ABHD2 ABHD3 ABHD5 ABI3 ABLIM1 ABR ABTB1 ACAA1 ACADVL ACAP1 ACAP2 ACOT9 ACOX1 ACSL1 ACSL4 ACSL6 ACTB ACTN4 ACTR2 ACTR3 ADA2 ADAM10 ADAM17 ADAM8 ADAP1 ADAP2 ADAR ADCY7 ADGRE2 ADGRE5 ADM ADPGK ADRB2 ADTRP AFF4 AFTPH AGFG1 AGO4 AGTPBP1 AGTRAP AHR AIF1 AKIRIN2 AKNA ALDH2 ALDH3B1 ALKBH7 ALOX5 ALPK1 AMPD2 ANAPC16 ANK3 ANKRD12 ANKRD13A ANKRD13D ANKRD28 ANKRD36C ANKRD44 ANKRD55 ANP32A ANP32B ANPEP ANXA1 ANXA2 ANXA4 ANXA5 AOAH AP1G1 AP1S2 AP2A1 AP2S1 AP3M2 AP5B1 APAF1 APC APLP2 APMAP APOBEC3A APOBEC3C APOBEC3G APOBR APOL6 APOLD1 APRT AQP3 AQP9 ARAP1 AREG ARFGAP3 ARHGAP15 ARHGAP26 ARHGAP27 ARHGAP30 ARHGAP9 ARHGDIA ARHGEF2 ARHGEF40 ARID1A ARID3A ARID4A ARID5B ARL4C ARL5B ARL8B ARPC1B ARPC2 ARPC3 ARPC4 ARPC5 ARRB1 ARRB2 ARRDC2 ASAH1 ASAP1 ASGR1 ASPH ATF3 ATF4 ATG16L2 ATG3 ATG7 ATM ATOSB ATOX1 ATP11A ATP13A3 ATP1B3 ATP2B1 ATP6AP1 ATP6V0A1 ATP6V0B ATP6V0C ATP6V0D1 ATP6V0E2 ATP6V1A ATP6V1B2 ATP6V1C1 ATP6V1D ATP6V1F ATXN1 ATXN7L3B AZI2 AZIN1 B4GALT5 BACH1 BASP1 BAZ1A BAZ2A BAZ2B BCAS2 BCL11A BCL11B BCL2 BCL2A1 BCL6 BEST1 BEX2 BEX3 BEX4 BEX5 BHLHE40 BICD2 BICDL1 BID BIN1 BIRC3 BLOC1S1 BLOC1S4 BLOC1S6 BLTP1 BLTP3B BLVRA BLVRB BMP2K BNIP2 BNIP3 BNIP3L BOD1L1 BOLA3 BRD4 BRI3 BST1 BST2 BTF3 BTG1 BTK BTN2A1 BTN2A2 C11orf21 C12orf57 C12orf75 C19orf38 C19orf53 C1QBP C1orf162 C1orf21 C3AR1 C5AR1 C6orf62 C9orf72 CA5B CACUL1 CALCOCO2 CALHM6 CALM1 CALM2 CALML4 CAMK1 CAMK1D CAMK4 CAMKK2 CAMLG CAND1 CAP1 CAPG CAPN2 CAPNS1 CAPZA1 CAPZA2 CARD16 CARD8 CASP1 CASP4 CAST CAT CBFA2T3 CBX5 CCDC66 CCDC69 CCDC71L CCDC88A CCDC88B CCL20 CCL3 CCL3L1 CCL4 CCL4L2 CCL5 CCND2 CCNG2 CCNI CCNL1 CCNY CCPG1 CCR1 CCR4 CCR6 CCR7 CCRL2 CCSER2 CCT4 CCT8 CD14 CD163 CD164 CD2 CD27 CD28 CD300A CD300E CD300LF CD302 CD33 CD36 CD3D CD3E CD3G CD40LG CD5 CD52 CD53 CD55 CD58 CD6 CD63 CD68 CD69 CD7 CD74 CD79B CD83 CD84 CD86 CD8A CD8B CD93 CD96 CDA CDC14A CDC37L1 CDC42 CDC42EP2 CDC42EP3 CDC42SE2 CDK19 CDK5R1 CDKN1A CDKN1B CDKN1C CEBPA CEBPB CEBPD CELF1 CENPM CEP170 CEP63 CERT1 CFAP20 CFAP36 CFAP97 CFD CFL1 CFLAR CFP CHD9 CHMP1B CHMP4B CHMP5 CHP1 CHST15 CIB1 CIITA CIMAP1B CKAP4 CKLF CLDND1 CLEC12A CLEC2D CLEC4A CLEC4E CLEC7A CLIC1 CLIC4 CLIP1 CLNS1A CLTA CLTC CMIP CMPK1 CMPK2 CMTM6 CMTM8 CNOT6L CNPY3 CNST COLGALT1 COMMD6 COP1 COPE CORO1A CORO1B CORO1C COTL1 COX6C COX7C COXFA4 COXFA4L3 CPD CPEB2 CPEB4 CPPED1 CPQ CPVL CR1 CREB5 CREBBP CREBZF CREG1 CREM CRIP1 CRK CRTAP CRTC3 CSF1R CSF2RA CSF2RB CSF3R CSGALNACT2 CSK CSNK1A1 CSNK1D CSRNP1 CST3 CST7 CSTA CTBP2 CTBS CTDSP1 CTNNA1 CTNNB1 CTSB CTSC CTSD CTSH CTSS CTSW CTSZ CUTA CUX1 CX3CR1 CXCL16 CXCL2 CXCL3 CXCL8 CXCR2 CXCR4 CXXC5 CYB5D1 CYB5R4 CYBA CYBB CYP1B1 CYRIA CYRIB CYSLTR1 CYSTM1 CYTH4 CYTIP DAD1 DAPK1 DAPP1 DAZAP2 DBI DBNL DCP2 DDAH2 DDIT4 DDX18 DDX24 DDX60 DDX60L DECR1 DEF8 DENND10 DENND2D DENND3 DENND4B DENND5A DGKA DGKD DGLUCY DHRS7 DIAPH1 DIAPH2 DICER1 DIP2B DMXL2 DNAAF1 DNAJB1 DNAJC1 DNAJC19 DNAJC5 DNM2 DOCK2 DOCK5 DOCK8 DOK2 DOK3 DOT1L DPP4 DPP7 DPYD DPYSL2 DRAM1 DRAP1 DSE DTX3L DUS1L DUSP1 DUSP10 DUSP16 DUSP2 DUSP22 DUSP3 DUSP6 DYNC1LI1 DYRK1A DYRK2 DYSF E2F3 EAF1 EAF2 EEF1A1 EEF1B2 EEF1D EEF1G EEF2 EEIG1 EFHD2 EGR1 EGR3 EHBP1L1 EHD1 EID1 EIF2AK2 EIF3D EIF3E EIF3F EIF3G EIF3H EIF3K EIF3L EIF4A2 EIF4B EIF4EBP1 EIF4G3 ELL ELL2 EMILIN2 EML4 EMP3 ENTPD1 EP300 EPB41 EPB41L3 EPHB6 EPN1 EPSTI1 ERBIN EREG ERGIC1 ERICH1 ERP29 ERV3-1 ESF1 ETF1 ETFRF1 ETS1 ETS2 ETV6 EVI2A EVI2B EVI5 EVL EWSR1 EZR FAM107B FAM110A FAM120A FAM162A FAM177A1 FAM53C FAM91A1 FAR1 FAU FBLN5 FBXL5 FBXW7 FCER1G FCGR1A FCGR2A FCGR3A FCGR3B FCGRT FCHO2 FCMR FCN1 FERMT3 FES FFAR2 FGD2 FGD4 FGFBP2 FGL2 FGR FHL3 FKBP15 FKBP1A FLI1 FLII FLNA FLOT1 FLOT2 FLT3LG FMNL1 FNDC3B FNIP1 FNIP2 FOLR3 FOS FOSB FOSL2 FOXN3 FOXO3 FOXP1 FPR1 FPR2 FRAT2 FRY FTH1 FTL FXYD1 FXYD5 FYN G0S2 G6PD GAB2 GABARAP GABARAPL1 GADD45B GAK GALNT1 GAPDH GAPT GAS7 GASK1B GBP1 GBP2 GBP3 GBP4 GBP5 GCA GCC2 GCH1 GCNT4 GCSAM GDI2 GIMAP1 GIMAP4 GIMAP5 GIMAP7 GK GLA GLIPR2 GLRX GLT1D1 GLUL GMIP GNAI2 GNAI3 GNAQ GNB1 GNB2 GNB4 GNB5 GNG10 GNG5 GNLY GNS GPBAR1 GPCPD1 GPR174 GPR183 GPR84 GPRIN3 GRB2 GRINA GRK2 GRK3 GRN GSAP GSE1 GSN GSPT1 GSTK1 GSTO1 GSTP1 GTF2B GTF2I GYPC GZMA GZMB GZMH H1-10 H1-2 H1-3 H1-4 H3-3A H3-3B H4C3 HAPSTR1 HAVCR2 HAX1 HCAR2 HCAR3 HCK HCLS1 HCST HDAC9 HDLBP HELZ2 HERC5 HERPUD1 HES1 HES4 HEXB HGS HHEX HIF1A HINT1 HIPK3 HIVEP1 HK3 HLA-A HLA-B HLA-C HLA-DMA HLA-DMB HLA-DPA1 HLA-DPB1 HLA-DQA1 HLA-DQA2 HLA-DQB1 HLA-DRA HLA-DRB1 HLA-DRB5 HLA-E HM13 HMGCS1 HMGN1 HMOX1 HNMT HNRNPA1 HNRNPA2B1 HNRNPDL HOOK3 HOPX HRH2 HSBP1 HSH2D HSP90AB1 HSPA1A HSPA1B HSPA6 HSPA8 HVCN1 HYCC2 ICAM1 ICOS ID2 ID3 IER2 IER3 IER5 IER5L IFI16 IFI30 IFI35 IFI44 IFI44L IFI6 IFIH1 IFIT1 IFIT2 IFIT3 IFITM2 IFITM3 IFNAR1 IFNAR2 IFNGR1 IFNGR2 IFRD1 IFT38 IGF2R IGFBP7 IGSF6 IKBIP IKZF1 IKZF3 IL10RA IL10RB IL13RA1 IL17RA IL18 IL1A IL1B IL1RN IL32 IL6ST IL7R ILK IMP3 IMPDH1 INPP4B INPP5D INPPL1 INSIG1 IPMK IQGAP1 IQSEC1 IRAG2 IRAK3 IRF1 IRF2 IRF7 IRF8 ISG15 ITCH ITGA5 ITGA6 ITGAL ITGAM ITGAX ITGB1 ITGB2 ITK ITM2A ITPK1 ITPRID2 ITPRIP ITPRIPL2 JAK2 JAML JARID2 JAZF1 JDP2 JMJD1C JMJD6 JPT1 JUNB JUP KCNE3 KCNJ2 KCTD12 KDM1B KDM4B KDM6B KDM7A KIAA0232 KIAA0319L KIAA0513 KIAA0930 KIDINS220 KIF13A KIF1B KIF2A KLF10 KLF2 KLF4 KLF6 KLRB1 KLRD1 KLRG1 KLRK1 KMT2A KMT2C KMT2D KPNA4 KRT10 KRTCAP2 KYNU LACTB LAIR1 LAMP1 LAMP2 LAMTOR1 LAMTOR2 LAMTOR3 LAMTOR4 LAP3 LAPTM4A LAPTM5 LASP1 LAT LAT2 LBH LCK LCOR LCP1 LCP2 LDHB LDLR LDLRAP1 LEF1 LENG8 LEPROT LEPROTL1 LFNG LGALS1 LGALS2 LGALS3 LGALS9 LILRA1 LILRA2 LILRA5 LILRA6 LILRB1 LILRB2 LILRB3 LILRB4 LIME1 LIMK2 LIMS1 LINS1 LITAF LMNB1 LMO2 LMO4 LONRF1 LPCAT1 LPCAT2 LPGAT1 LPIN2 LPP LRP1 LRRC25 LRRFIP1 LRRFIP2 LRRK2 LSM10 LSM5 LSP1 LST1 LTA4H LTB LTBR LY6E LY86 LY96 LYAR LYL1 LYN LYPLA1 LYST LYZ MACROH2A1 MAF MAFB MAFF MAGEH1 MAL MAN1A1 MAN2B1 MANBA MAP2K3 MAP3K11 MAP3K2 MAP3K20 MAP3K3 MAP3K4 MAP3K5 MAP3K8 MAPK1 MAPK14 MAPK6 MAPKAPK2 MAPKAPK3 MARCKS MARK2 MARK3 MAST3 MATK MBD2 MBD6 MBOAT7 MCL1 MCMBP MCOLN1 MCTP1 MCTP2 MCUB MDFIC MDM2 MED13L MEF2A MEF2C MEF2D MEFV MEGF9 METRNL MFNG MFSD1 MGAT1 MGAT4A MGAT5 MGRN1 MGST1 MICAL1 MICAL2 MICU1 MIDN MIF MIS18BP1 MKNK1 MKNK2 MLKL MLLT3 MNDA MOB1A MOB3A MOSPD2 MPEG1 MPHOSPH8 MPP1 MPPE1 MRPL50 MRPL57 MRPS33 MS4A4A MS4A6A MS4A7 MSN MSRB1 MT-CO1 MT-CO2 MT-ND1 MT-ND2 MT-ND6 MT2A MTERF4 MTF1 MTFP1 MTMR3 MTMR6 MTPN MTRFR MTSS1 MTX1 MVP MX1 MX2 MXD1 MYD88 MYL6 MYO15B MYO1F MYO1G MYO9B MYOF MZT2A MZT2B NAAA NACA NACC2 NADK NAE1 NAGA NAGK NAIP NAMPT NAP1L4 NAPA NBDY NBEAL2 NBN NBPF14 NBPF19 NCF1 NCF2 NCF4 NCK2 NCKAP1L NCOA1 NCOA2 NCOA4 NCOR2 NDFIP1 NDUFB11 NDUFB8 NDUFB9 NDUFS5 NDUFV2 NECAP2 NEDD9 NFAM1 NFAT5 NFE2 NFE2L2 NFIL3 NFKB1 NFKB2 NFKBIA NFKBID NFKBIE NFKBIZ NGRN NHERF1 NHSL2 NIBAN1 NICOL1 NIN NINJ1 NIPAL3 NKG7 NLRP1 NLRP3 NMI NMRK1 NOP10 NOP53 NOP58 NOSIP NOTCH1 NOTCH2 NPC2 NPEPPS NPL NPM1 NPTN NQO2 NR4A1 NR4A3 NRGN NSA2 NSD3 NSFL1C NSMAF NSMCE3 NT5C2 NT5C3A NTMT1 NUCLEOLIN NUDT16 NUMB NUP214 NXF1 OAS1 OAS2 OAS3 OASL OAZ1 OAZ2 OCIAD2 ODC1 ODF2L OGFRL1 OLR1 OPTN ORAI2 ORMDL1 OS9 OSBPL11 OSBPL2 OSBPL8 OSCAR OSM OST4 OSTF1 OTUD1 OXNAD1 OXSR1 P2RX1 P2RX4 P2RX7 P2RY10 P2RY13 PABPC1 PACSIN2 PAK1 PAK2 PARP12 PARP14 PARP9 PARVG PASK PATJ PBX2 PBXIP1 PCBP1 PCED1B PCF11 PCSK1N PDCD4 PDE3B PDE4B PDE4D PDLIM2 PDLIM5 PDLIM7 PDPK1 PDXK PEBP1 PECAM1 PELI1 PELI2 PFDN5 PFKFB3 PFN1 PGAM1 PGD PGK1 PGLS PGM2L1 PHACTR1 PHC2 PHF1 PHF20L1 PHF21A PHLDA1 PHLDA2 PIAS1 PICALM PIK3AP1 PIK3CG PIK3IP1 PIK3R1 PIK3R5 PILRA PIM1 PIM2 PITPNA PITPNC1 PKN1 PKN2 PLAAT4 PLAGL2 PLAUR PLBD1 PLCB2 PLCG2 PLEC PLEK PLEKHA2 PLEKHB2 PLEKHF2 PLEKHO1 PLEKHO2 PLIN2 PLIN3 PLSCR1 PLSCR3 PLXDC2 PLXNB2 PLXNC1 PMAIP1 PMEPA1 PML PNPLA6 PNRC1 POLR2A POMP POU2F2 PPA1 PPCDC PPDPF PPIF PPM1F PPP1CA PPP1R10 PPP1R15A PPP1R15B PPP1R18 PPP1R2 PPP1R35 PPP1R9B PPP2R5C PPP3CA PPP3R1 PPP4C PPP4R1 PPT1 PRAM1 PRCP PRDX2 PRDX5 PRELID1 PREX1 PRF1 PRKACA PRKAG2 PRKAR1A PRKCA PRKCB PRKCD PRKCH PRMT2 PRMT2IP PRMT9 PROK2 PRR13 PSAP PSEN1 PSIP1 PSMA4 PSMB10 PSMB3 PSMB9 PSMD4 PSME4 PSTPIP1 PSTPIP2 PTAFR PTBP3 PTEN PTGES3 PTGIR PTGS2 PTK2B PTMA PTP4A2 PTPN12 PTPN18 PTPN6 PTPN7 PTPRC PTPRE PTPRJ PTTG1IP PTX3 PURA PURB PYCARD PYGL PYURF QKI QPCT QSOX1 RAB10 RAB11FIP1 RAB1A RAB24 RAB27A RAB2A RAB31 RAB32 RAB37 RAB3D RAB5C RAB5IF RAB7A RAB8A RAB8B RABGAP1L RABGEF1 RAC1 RACK1 RAF1 RALB RALBP1 RAN RAP1B RAP1GAP2 RAP2C RAPGEF2 RAPGEF6 RARA RASGEF1B RASGRP4 RASSF2 RASSF3 RASSF4 RASSF5 RB1 RBBP8 RBM47 RBMX RBP7 RBPJ RC3H1 RCAN3 RCOR1 RCSD1 REEP5 REL RELT RERE RETREG1 REX1BD REXO2 RGCC RGS10 RGS18 RGS19 RGS2 RHBDF2 RHOA RHOB RHOC RHOG RHOH RHOQ RHOT1 RIC3 RIGI RILPL2 RIN2 RIN3 RIOK3 RIPK2 RIPOR2 RLIM RNASE2 RNASE6 RNASEK RNF13 RNF130 RNF141 RNF144B RNF149 RNF169 RNF19B RNF213 RNF24 RNPEP ROCK1 RORA RP2 RPA3 RPL10 RPL10A RPL11 RPL12 RPL13 RPL13A RPL14 RPL15 RPL17 RPL18 RPL18A RPL19 RPL21 RPL22 RPL22L1 RPL23 RPL23A RPL24 RPL26 RPL27 RPL27A RPL28 RPL29 RPL3 RPL30 RPL31 RPL32 RPL34 RPL35 RPL35A RPL36 RPL36A RPL36AL RPL37 RPL37A RPL38 RPL39 RPL4 RPL41 RPL5 RPL6 RPL7 RPL7A RPL8 RPL9 RPLP0 RPLP1 RPLP2 RPN1 RPS10 RPS11 RPS12 RPS13 RPS14 RPS15 RPS15A RPS16 RPS18 RPS19 RPS2 RPS20 RPS21 RPS23 RPS24 RPS25 RPS26 RPS27 RPS27A RPS28 RPS29 RPS3 RPS3A RPS4X RPS5 RPS6 RPS6KA1 RPS7 RPS8 RPS9 RPSA RRAGC RRAS RRBP1 RRP12 RSAD2 RSBN1 RSL1D1 RSL24D1 RTN3 RTN4 RTRAF RUNX3 RWDD1 RXRA RYBP S100A10 S100A11 S100A12 S100A4 S100A6 S100A8 S100A9 S1PR1 SAMD3 SAMD4B SAMD9 SAMD9L SAMHD1 SAP30BP SARAF SASH3 SAT1 SBDS SBF2 SC5D SCAF11 SCARB2 SCIMP SCLT1 SCML1 SCML4 SCO2 SCPEP1 SDCBP SEC11A SEC14L1 SEC22B SEC62 SECTM1 SELENOK SELENOM SELENOW SELPLG SEMA4A SEPTIN1 SEPTIN6 SERINC5 SERPINA1 SERPINB1 SERPINB6 SERPINB9 SERTAD2 SESN3 SESTD1 SETX SF1 SFT2D1 SFT2D2 SGK1 SH2B3 SH2D3C SH3BGRL SH3BGRL3 SH3BP1 SH3BP2 SH3GLB1 SH3YL1 SHISA5 SHISAL2A SHKBP1 SHOC2 SHTN1 SIDT2 SIGLEC1 SIGLEC10 SIGLEC14 SIK3 SINHCAF SIPA1 SIPA1L1 SIRPA SIRPB1 SIRPG SIRT2 SKAP1 SKAP2 SKP1 SLA SLAMF7 SLC11A1 SLC12A6 SLC12A9 SLC15A3 SLC15A4 SLC16A3 SLC16A6 SLC20A1 SLC24A4 SLC25A24 SLC25A37 SLC27A3 SLC2A4RG SLC2A6 SLC31A2 SLC38A1 SLC38A10 SLC43A2 SLC43A3 SLC6A6 SLC7A6 SLC7A7 SLC8A1 SLMAP SLU7 SMAD7 SMAP2 SMCHD1 SMDT1 SMIM26 SNAI1 SNAP23 SNN SNRPD2 SNRPF SNRPG SNRPN SNU13 SNX10 SNX18 SNX2 SNX27 SNX3 SOAT1 SOCS1 SOD1 SOD2 SORL1 SORT1 SOS2 SOX4 SP1 SP100 SP110 SPAG9 SPATS2L SPECC1 SPEN SPG11 SPG21 SPI1 SPN SPOCK2 SPON2 SPOPL SPPL2A SPTAN1 SPTLC2 SQOR SQSTM1 SRA1 SRGAP2 SRGN SRP14 SRSF10 SRSF7 SS18L2 SSBP1 SSH2 SSR2 ST13 ST3GAL5 ST8SIA1 ST8SIA4 STAB1 STAT1 STAT2 STAT6 STEAP4 STK10 STK17A STK40 STMN3 STMP1 STX10 STX11 STX3 STX4 STX7 STXBP2 STXBP3 SULF2 SULT1A1 SUPT3H SUPT4H1 SUPT6H SUSD3 SUSD6 SVIL SVIP SWAP70 SYK SYNE2 SYNGR2 TACC1 TALDO1 TANK TAOK1 TAOK3 TAP1 TAP2 TAPBP TARS3 TASL TAX1BP1 TBC1D1 TBC1D4 TBC1D9 TBCC TBK1 TBL1X TBXAS1 TC2N TCEA3 TCF25 TCF4 TCF7 TCF7L2 TCIRG1 TDP2 TECR TENT5A TENT5C TES TESC TESPA1 TET2 TET3 TFE3 TFEB TFEC TGFB1 TGFBI TGOLN2 THEM4 THEMIS2 THOC3 TIGIT TIMP1 TIMP2 TJP2 TKT TLE3 TLE5 TLK1 TLN1 TLR1 TLR2 TLR4 TLR6 TLR8 TM9SF2 TMA7 TMED5 TMEM127 TMEM131 TMEM14B TMEM154 TMEM156 TMEM165 TMEM167A TMEM170B TMEM176B TMEM179B TMEM205 TMEM238 TMEM243 TMEM33 TMEM35B TMEM88 TMOD3 TMT1A TNF TNFAIP2 TNFAIP3 TNFAIP6 TNFRSF1A TNFRSF1B TNFRSF25 TNFRSF4 TNFSF10 TNFSF13 TNFSF13B TNFSF14 TNIK TNIP1 TNRC18 TOM1 TOMM20 TOMM7 TP53INP2 TPD52L2 TPI1 TPM3 TPM4 TPP1 TPST2 TPT1 TRABD2A TRADD TRAF3IP3 TRAPPC5 TRAPPC6A TRAT1 TREM1 TRIB1 TRIM22 TRIM25 TRIM38 TRIM56 TRIOBP TRIP12 TRMT10C TRMT112 TSC22D2 TSC22D3 TSEN34 TSHZ2 TSPAN32 TSPO TSPYL1 TSTD1 TTC3 TTC39C TTYH3 TUG1 TUT4 TUT7 TXK TXNIP TYK2 TYMP TYROBP UBA1 UBA52 UBAP1 UBE2D1 UBE2D2 UBE2D3 UBE2J1 UBE2L6 UBE2R2 UBE2W UBE2Z UBN1 UBR2 UBXN11 UFC1 ULK1 UNC119 UNC13D UNC93B1 UPP1 UQCRB UQCRC1 USP15 USP25 USP32 USP36 USP4 USP53 USP8 UTRN UXT VAMP3 VAMP5 VASP VAV1 VAV3 VCAN VCL VEGFA VMP1 VNN2 VPS8 VSIR WAC WARS1 WAS WASHC2C WASHC4 WDFY3 WDR1 WDR11 WDR26 WDR43 WDR83OS WIPF2 WSB1 WTAP WWC3 WWP2 XAF1 XIAP XPO6 YBX3 YPEL5 YTHDF3 YWHAZ ZBP1 ZBTB20 ZBTB24 ZBTB25 ZBTB43 ZBTB7A ZC3H12A ZC3H12D ZCCHC2 ZDHHC20 ZEB2 ZFAND3 ZFAND5 ZFAND6 ZFC3H1 ZFHX3 ZFP36 ZFP36L1 ZFP36L2 ZFYVE16 ZMIZ1 ZNF101 ZNF106 ZNF267 ZNF281 ZNF316 ZNF331 ZNF385A ZNF467 ZNF516 ZNF831 ZNFX1 ZRANB2 ZSWIM6 ZYX
Column: pnas.2221007120.sd02.xlsx-Tfh-gene
Caption: Dataset S02 (XLSX)  Click here for additional data file

Paper: PMC10293805 (part 4 of 24)
